Paper: PMC6349013
Gene lists read by software from the paper's tables and supplementary files (Rummagene). Names were converted to human gene symbols, whatever the organism studied; row order is not kept.

Column: main.nxml--PDE_isoforms
Caption: PDE:BAY60–7550 systems there are 4, 1, 2, 2, 3, and 3 successful simulations, respectively (**Table 2**)  Summary of successful MD simulations, free energy landscapes, and binding probability (B.P.) of the PDE surfacesPDE2APDE3BPDE4BPDE5PDE9APDE10A
Genes (6): PDE5A PDE3B PDE2A PDE9A PDE10A PDE4B
